Paper: PMC8512385
Source: Rummagene, which extracts columns of genes from supplementary tables. Genes are given as human symbols even where the study used another organism, and not in the table's order.

Column: polymers-13-03376.nxml--Code
Caption: by the Design Expert showed varied gelation temperature ranging from 5.25 to 20.4 °C (**Table 2**)  Different runs of face-centered central composite design and corresponding responsesF1F2F3F4F5F6F7F8F9F10F11F12F13F14F15F16F17F18F19F20
Genes (11): ATP5PF F10 F11 F12 F2 F3 F5 F7 F8 F9 MAMLD1
